Paper: PMC3485558 (part 1 of 3)
Source: Rummagene, which extracts columns of genes from supplementary tables. Genes are given as human symbols even where the study used another organism, and not in the table's order.

Column: mmc2.xlsx-MASTER_Data-Gene_Names
Caption: both with and without rapamycin, and the relative abundance of each protein was quantified (**Table S1**)  Document S2. Table S1
Genes (2456): LDHB, TOM1L2, RAB8B, PYM1, GAK, DARS1, HIPK4, UBE2D3, DDX1, EXOC5, ZNF169, ACP2, SCAMP1, NMT1, NDUFAF2, NEDD4, NFKBIE, ERP44, RPS25, HSPD1, LGALS3, STK38, MCM3, CERT1, GEMIN4, PRKACB, MDFIC, S100A11, EIF3I, LAMP1, UBL4A, UCHL5, ANKRD13A, UBR4, RPL10A, FLOT2, CLIC1, PEBP1, HAT1, PDE1C, UNC45A, CTNNB1, ARIH1, PSMB7, PRKCQ, AP2A2, SLC43A3, DCAF7, PKN1, ABRAXAS2, NRAS, ZSWIM8, ALDH7A1, EIF3C, STRBP, NIPSNAP2, F3, LRRC8D, SEC24B, PLAA, RALGPS2, TNFRSF10A, ACACA, ATP6V0D1, RHOU, TTLL12, EXOSC6, KPNA5, SEC24C, SNRNP200, ZZEF1, PPID, FAS, PSMA4, FBXO2, TYMS, PTPRS, PPP2CB, NTMT1, MAPRE1, RAB8A, TMEM243, ACTA2, RTN3, PHGDH, ARAP3, CALR, BMP2K, RSF1, TTYH3, H2AX, C1orf226, VPS18, LRRC40, STMN3, PDHB, SPNS1, YIF1A, MYO1C, SYCP2, ARL8B, BUD31, PUM1, PSME4, YWHAE, CCDC175, ANXA1, RAB1B, ARMC8, CPD, PIP4K2C, MTOR, RPS20, TRIM39-RPP21, SNRPD3, DTNBP1, VPS37C, PFKP, BROX, SAR1A, RPL18, SLC44A2, NT5E, CBR1, NAA25, ILK, CUL1, MTMR6, NEGR1, PTPRJ, RPS11, PTPN23, IQGAP1, THAP5, NCDN, EPRS1, RP2, MYADM, HEATR5B, NAP1L4, HYPK, ANKH, CAPNS1, PELO, TECPR1, GNB4, ACTA1, CFAP53, WDR47, VPS13C, EIF3L, ABL2, RAB6A, CSRP1, AP4M1, RPS26, SLC12A4, FIGNL1, BCR, CACYBP, ROBO1, EVA1B, RNMT, PIK3C3, CCDC149, MELTF, XPO1, CIB1, TPRA1, PSMC6, TAB3, RAB27B, RAB7A, DNM2, ALDH16A1, RAB29, DNAJC5, PON2, DUT, VASN, AIRIM, CDK5, CLCN7, RPL30, RPS3, GNE, NOB1, DCTN2, ARFGEF2, ALDOC, ABCC5, RAC1, PSME3, HMGN4, POLE3, ALDH3A2, RFC3, SUB1, SFT2D3, HSPB1, RAB5A, DTD1, CDC23, RHOF, ELP3, UBE2M, AKAP13, TGFBR1, DSC2, RPL14, RFC4, TKT, RFC2, VDAC2, STRAP, ATP13A3, NOTCH2, TRIM3, STX2, PAFAH1B2, ABCC1, CD320, DNAJB14, ADGRG6, NSF, LYZ, SRSF7, PRKAR2A, RTCA, PI4K2A, DNAJC6, LRP10, ATP1B3, STIP1, UGDH, RPL19, NAA30, FGD1, ADCY9, PCDH7, TRDN, PDLIM1, LAMTOR4, RPA1, CCDC124, NQO2, HIP1, GSPT1, TUFM, OCRL, TTN, IFNGR1, ANXA5, TUBA1C, C2CD5, NCOR1, TM9SF3, RPS4X, TTI1, PRKAA1, RPL27A, TBCA, GOLIM4, NIBAN1, HOMER3, WDFY1, GALNT6, CCDC43, HIP1R, TRAPPC6B, PGK1, SERPINH1, ANKFY1, L1CAM, ARL15, LARP7, MYO6, ATP6V1D, EXOC4, EIF2B1, SSB, VIPAS39, ATIC, RPS7, RAB11FIP1, PABPC3, PCBP2, SCYL2, TIGAR, LIMS1, ARPC2, RPS2, VDAC1, IMPDH1, FLVCR1, TFCP2, ITM2C, SEC23IP, CPAMD8, CD151, ACTBL2, CAV2, ZC3HAV1, OSBP, TSNAX, PAK2, MAD2L1, PRSS8, AHCYL2, LIN7C, TFRC, PPP6R1, B4GALT1, MC1R, SEC22B, PLXNB2, CXADR, TUBG1, SERINC3, RAPH1, LLGL1, GAN, OSBPL8, EPN2, RSPRY1, PFN1, ERBIN, CMBL, DNAJC7, SRGAP2, CD276, HLA-A, NEMF, GPRC5A, PPP3CB, FERMT2, MFGE8, HSPA4L, ASAH1, RPL38, ATP7B, TMEM179B, PYGL, SNX12, POLD1, APP, EIF2S1, ELP4, FAU, SLC35A2, NBR1, ARSA, CPNE8, EIF1, GNPNAT1, ABCC2, MTSS2, UTRN, TRAPPC8, RALA, TMBIM1, ELAVL1, PLXNA2, ARF1, MYO5A, ACSL4, AAK1, CHMP1B, AHNAK, ABHD17B, CTNNA1, KEAP1, CAP1, ATP6V1B2, DNAJB6, PRKCD, SYNJ1, ATXN10, EIF2A, SEC13, TRMT1L, FEN1, SMAD5, PALS1, ANP32E, ACTR1B, SH3PXD2B, CNP, CCT5, INPP5A, KRIT1, ATP6V1G1, ANXA6, ERBB2, EGFR, COPS3, TIMP1, MDH1, PIR, ILF3, ATG5, TRIM25, PHB1, EHD4, ABCE1, HSPE1, NIPSNAP1, EFHD2, TRAPPC5, MAPK1IP1L, FAM3C, MEA1, ANO6, RAB4A, COPG2, AHSA1, SDCBP, WARS1, LAMTOR2, SH3GL2, GAPVD1, STK10, ARFGEF1, ATL2, KNSTRN, COMT, HK2, BPNT2, FAM234A, RAF1, GOLGA7, MAP2K2, TRAPPC2, MRC2, RPS3A, PSMD5, CCT8, CD44, OLA1, ADRM1, BRCC3, PRCP, MOV10, TBC1D5, EIF3G, PFKM, FASN, CTTN, TRAPPC2L, LGALS1, TRIP6, PICALM, GMPS, KIAA0930, PEG10, NR2C2AP, ARPC5L, RNH1, PHETA2, GOT1, POLR2H, SLC26A2, TRAPPC4, EHBP1, GLB1, RANBP10, TPP1, TPBG, MCM5, QSOX2, TNS3, AP1B1, PNO1, AMMECR1L, RAB5B, GNB2, LTBR, TPCN1, HGS, PDLIM5, DLAT, STIM1, LGMN, PACS1, TXNIP, ADIPOR1, ATL3, ADAM15, HSPA4, EXOSC7, ACTN4, EIF2B5, PIKFYVE, RPL9, GNA13, PIK3C2B, ARFGAP1, AFG2A, UBA1, FCHO2, TPD52L2, EEF1D, LIPA, RMND1, GYS1, EEF2, HTATIP2, SERPINB1, MST1R, SYNCRIP, RPS23, ERP29, KPNA1, IGBP1, PRMT1, NEU3, TGFBR3, CD55, RABEP1, EEF1G, CLNS1A, PSMC5, FBXO17, DOCK9, CCT7, CD9, STOM, MPP1, STX7, GRTP1, RTRAF, VTI1B, NHSL3, PNN, CDKN2A, CSNK1G3, POLR2B, PGAM1, UBE2O, RCN1, UPF1, MTAP, PLAUR, GGT1, SEPTIN11, EML4, BACH1, RANBP9, MAP3K7, LYN, LANCL1, BCL9, RAB21, NCSTN, NPC2, RFC1, ANAPC2, ST13, GPHN, LANCL2, ATP5F1B, BLOC1S6, EIF4G1, LGALS7, LARP4, LEPROT, AP1AR, SRP9, RPS15, CCNYL1, APOBEC3C, TSPAN4, LRBA, SLC4A7, F11R, NELFE, PIP4K2B, EPB41, VPS26A, CTH, RPS27A, H4C1, EHD1, RPLP1, KPRP, IFI30, EZR, GBF1, TNFRSF10B, ITGB1, NEDD4L, LRP8, DDX17, ANXA4, FAM234B, AIFM2, GTF2F2, TBC1D2, NPR3, VTA1, PLXNA1, UBE2V2, ARHGEF18, GART, AGFG1, RAP1B, TSLIG3B, TAOK1, SHC1, EXOC1, MOB1A, CTNNA2, BAIAP2, SCRIB, CDC42BPA, BTF3L4, PRMT5, FARSA, CTSB, SMAD1, PSMB4, SYNGR3, PSMA7, CLTB, EXOC3, EPHA2, MARCKS, CINP, RDH14, PRKCI, ABI2, ABCF3, TBC1D4, C3orf52, LAMTOR1, PTBP1, MBLAC2, DENND4A, KNTC1, SHOC2, RPL17, RPL5, PHKG2, FARP2, GPI, SLC12A6, YES1, RO60, FMNL2, CFAP58, KIF23, RPAP3, PACSIN2, UGP2, ZNHIT2, FDPS, TPD52, NHERF1, CELSR2, ALPL, TRIM27, PRKAR1A, SYAP1, HSPA2, STX3, EPHA5, STXBP1, IGF2R, SEC23B, ABCC4, TBC1D23, MAEA, PDCD4, GNAO1, INPP4B, MAGOHB, NT5C2, RPS12, GLT8D1, TPM3, FKBP3, NCKAP1, SEC23A, RPN1, SBDS, RPL11, KLC1, HGH1, LSR, APRT, RPL23, GSDME, KRAS, JAK1, AAAS, LAMA1, SORD, LOC102724197, FRMD8, VAV2, SERAC1, GTSE1, RPS21, NPC1, YTHDF3, COPS7A, DDX3X, TTI2, VPS37A, PLD3, TSG101, LAPTM4A, GPS1, DMXL1, RUVBL2, TPT1, PSMB2, EIF4A3, EIF4E, SET, GAPDH, ROCK2, NEDD1, CYP2A7, RPS16, U2AF1, SLC35F6, ATP2B1, TSHZ2, KIAA0319L, AP1G1, TMF1, INF2, PARP4, TXLNA, SNTB1, ELP1, HEXB, RBX1, STK16, MICA, RPL13A, TMED5, EPHX1, SNAP47, YARS1, BASP1, SRPK2, IRS2, PTEN, RAB9A, CUEDC1, NOTCH1, AARS1, CD70, DOCK1, EIF2B4, NAMPT, CCNY, KLC2, TOMM22, RECK, RPL22, METAP2, GNG7, KYNU, NUDT21, PSMG1, USP7, TMEM230, IPO8, M6PR, RAB23, GPR108, PODXL, CANX, EIF2S2, DNMBP, WNK1, EPS15, PLP2, EIF3CL, SLC35F2, C8orf33, UBE2T, RAB33B, NSUN2, DSC1, RPL13, BIN3, LARS1, ATP6V0C, RHBDF2, ILF2, ALDH3B1, SLC12A7, MTHFD1, NACAD, LARP1, COPS8, NUP205, ZDHHC5, PKP4, PPP1R12A, PIP5K1C, ABCF1, MSLN, MARK2, RUSC2, RPL35, EHBP1L1, RDX, MYO1A, RIOK2, CCM2, KIRREL1, AP3D1, FARP1, NHERF2, GTF2B, PPP1R3F, TMEM9, LMAN2, KPNA2, RNF13, PRPS1, DUSP23, PKP3, DCBLD2, SLC5A3, EEF1E1, GABARAPL2, PHLDA2, VPS35, NCAPG, EPB41L1, TNRC6B, BACE2, ARAF, PI4KA, NSDHL, NAA10, MID1, MYPN, TMEM237, NEB, TES, B2M, PSMD3, GEMIN8, RPLP2, SLC19A2, NPEPL1, MCM7, RPS6KA3, BUB3, SPAST, GET3, CYSTM1, DYNC1LI1, RPL23A, CRTC3, SYNRG, COMMD9, PDAP1, ANXA11, DDX19B, DRG2, CCDC6, DSP, VBP1, DNAJB4, MACF1, EPHB4, ARHGDIA, STX4, GNL1, NRDC, STX16, RANBP6, UBE4B, PPP2R1B, RPS18, NCS1, RRAS, ATP1A1, POLR2A, ST3GAL4, MAP4K4, TRIM29, UBE3A, HSP90B1, CTSD, TXNDC5, BCAM, PDCL3, LDLR, SEC24D, MAPKAP1, PRPF8, RNF149, TSR1, RAB3GAP2, SLC16A1, UBQLN1, TUBGCP2, DBI, CFL2, SERINC1, BLOC1S5, DERPC, MCM2, WASF2, VAPA, NDFIP1, ATP7A, CYB5R3, HMGB1, SLC2A14, SLC25A3, LGTN, DNAJC2, PITHD1, HNRNPC, OR51A7, RND3, NECAP2, TMEM181, OSBPL9, ZER1, RABGEF1, ABCB1, FHIP2A, TEPSIN, GNAI2, DDR1, SEMA4B, SARNP, BLOC1S3, ATP9A, NLE1, AP2S1, SCARB1, CHLSN, BLOC1S2, ARPC5, IARS1, WASL, NGLY1, ZNRF1, CLRN3, ATP11C, SH3BP4, ANTXR1, PFDN2, PPIB, STX8, PATL1, SCAMP4, DTNA, S100A4, ACSL3, DNM1L, CEMIP2, CDC42, VARS1, PPP1R3C, MAGED2, OXSR1, CLTCL1, ANP32A, PPP1R3E, REEP5, DOCK7, ARL6IP1, MADD, ANAPC10, S100A13, PPT1, HSPA8, GGCT, PPP1R3D, BLTP3A, AP2M1, RIMKLB, SYPL1, CSK, NAA16, SRC, MAP2K3, SNX17, BLOC1S4, AIMP2, GLRX3, EXOC2, PHACTR4, GALNT7, HNRNPH2, NME1, PSMA1, MAPK1, SPAG5, ANKHD1, EIF4E2, TOM1, GEMIN5, RANBP1, ABCB11, TRIM32, RPS9, GRK5, DDX5, P4HB, NUMB, FAM91A1, TELO2, CTSZ, STXBP2, TAOK3, CAPZB, RPS8, PSME1, NAA35, AHCYL1, DCTN4, RHOG, PLLP, PIEZO1, ETF1, CKB, TM9SF2, AP2A1, ELOB, PLD2, EMSY, PTP4A2, TUBB2A, SPECC1, PRNP, ERBB4, EIF4H, ISOC1, CPNE3, SLC7A5, GYG1, COPS6, CLMP, TARS1, MAN2B1, YTHDF2, IFITM3, TFPI, NEO1, GDAP2, ACLY, BTBD1, DHX36, CDC42BPB, FMNL1, NFATC2IP, BZW2, HNRNPU, STAM, ZNF622, VPS33B, CYFIP1, CYB5B, PSME2, MGST1, UBE3C, PFKL, DDX20, YIPF1, HFE, TMED10, RAB34, PDCD6, TNPO1, EIF4A1, ULBP2, RPS13, EIF2B3, HS2ST1, PATJ, WDR45B, UBA5, PLXNB1, TRAPPC11, CCAR2, CTNND1, CYTH3, ECE1, SLC25A5, DNASE1L1, ACP1, UMPS, RHOV, EIF4G2, EFNA5, MLST8, YIPF6, NAGPA, SLC19A1, ARPC4, HNRNPUL1, BAG3, RAB35, VPS45, BAX, PCNA, ADAM17, EXOSC4, TTC29, PSMA6, TMED9, ICAM1, VCPIP1, YIPF2, DAB2, DRC10, RIOK1, MTREX, DBR1, PPAT, SPG11, SLC20A1, NCOA6, RPL28, SERPINB5, ADAM10, TRAPPC10, RPL18A, PRPF19, TLN2, CCT3, SNX5, MRAS, DPP7, XRN2, EIF3K, RTN4, C6orf163, DLG1, LMO7, HECTD3, DEUP1, TARS3, KIF1C, HSPA1A, BZW1, TNFAIP8, CCDC50, SF3B3, DUSP12, SVIP, ARL4A, MAP3K21, NCK1, POLR3D, PLA2G15, UPP1, TMEM9B, RHOBTB3, GNAS, MMP15, CAND1, EPN3, TMEM106B, GPKOW, TNK2, ERGIC1, PTPRF, UBR2, SNU13, ATP6V1A, USP39, HMGB3, NPR1, CRK, MIER1, PYGB, ANAPC1, ZW10, GDI2, RAB37, BLMH, SLC38A7, NEK9, CNNM3, MCMDC2, DPYSL2, WASHC4, STXBP5, SGCE, LLGL2, HINT1, RBMX, CDC42EP1, DPCD, TMEM165, GM2A, PSMD4, NNMT, ESYT2, HDLBP, CDH10, LTN1, SFT2D2, CTDSP1, ARMH3, EPHB3, BIN1, MAP1B, SF3B2, EFTUD2, LIMA1, SKP1, APEX1, SH3GLB2, VCL, TMEM63A, SELENOS, RHOC, PDE3A, RELL1, PGRMC2, CAPRIN1, AP4S1, SWAP70, IL1RAP, EIF2S3, LASP1, ATP5F1A, PSMG2, FURIN, RAB1A, PTPRA, SNX1, NARS1, MSH6, PIH1D1, ALYREF, HNRNPK, DHX15, DBT, IMPDH2, HNRNPM, FRYL, NCAPD2, USP16, ERI1, NBEAL2, ROR2, PRDX6, EIF3M, PROCR, DYNC1H1, SLC39A10, TCP11L1, PSAP, CHST3, TMEM63B, VPS29, TBC1D15, NAA40, SMC2, TRIP13, AHCY, TPI1, TBC1D10B, RPL24, ITFG1, USP15, PTGFRN, SH3GL1, GMIP, NME1-NME2, SEPTIN6, SRP14, PPP2R1A, ANAPC4, RPP40, FAM219B, PHB2, TBC1D9B, ITSN1, ATP12A, MVP, MAP2K1, EEF1B2, COPG1, PSMA2, JUP, CAVIN1, ARHGAP12, EHD2, GOLPH3L, AP3S2, PITPNB, MCTS1, RANGAP1, GRN, PRPS2, XPOT, CCNB1, GNAI1, CSE1L, WWP1, SH3GLB1, SLC25A31, WBP2, YWHAH, GNG5, REEP6, CD81, GPR107, ELMO2, RRM1, ARHGEF2, SLC7A1, RALY, CRIM1, CWF19L1, ACAP2, TMED4, DGKA, EDF1, AP3B1, AP1M1, DNAJA1, VASP, WDR20, TMEM59, STK26, DDAH2, PSMD6, FIBP, ABR, LYPLA1, RAB3GAP1, RPS15A, PPP3CA, PLS3, ARRB1, PLOD2, TGOLN2, ATG3, RPL6, DIP2B, CSNK2B, SYNGR2, SQSTM1, BLTP3B, CA14, AP1S2, SEPTIN7, EEF1A1, RANBP2, GGH, SCARB2, SLC31A1, METTL13, ITGA1, ANXA3, CDCA3, RAB18, SLC29A2, RAB3D, PSMB6, PARVA, SNAP23, LSM3, RAB31, PSMD13, MYOF, PLS1, SAMHD1, STK24, COPS2, SLC44A1, C17orf75, OTUD6B, PALLD, RPS5, JTB, TOM1L1, DENND1A, RAP1A, RPL29, PRKAA2, TFG, VTI1A, EIF3J, ATP6V0A1, SNX4, MARCKSL1, CALCOCO2, CD63, IDE, CD109, PARD3, C10orf88, YWHAQ, VAMP8, RPF2, WDR87, ATP1B1, GAA, CPNE1, REPS1, CEP95, ENAH, HNRNPR, RAB20, FMNL3, ADSL, HMGN1, PHKA2, PRSS21, NOSIP, METAP1, TMEM106C, EFR3A, SLK, VAMP3, PTPRK, RACGAP1, SPRYD7, ARPC1B, DLG5, FNBP1L, PHLDA3, VPS4A, NUTF2, GID8, DNAJC13, ACTG1, BRI3, PKM, RAP2B, BAIAP2L1, HBS1L, NBEAL1, RAB5C, STBD1, NUDC, EFNB1, NUCLEOLIN, EIF3A, ENTPD2, MTMR2, VLDLR, SPTAN1, ELP2, BYSL, NAV2, DVL2, AGTRAP, MARK3, HRAS, ACTR3, EIF1AD, SEC31A, FLNB, AMPD2, SRSF3, WWP2, CNN2, TNPO3, RPL7A, STAT2, GNPDA1, KPNA6, CKAP5, RHOA, GCLM, OSBPL11, TPD52L1, TALDO1, DERA, MDH2, EIF3D, TYW5, PRPSAP1, TUBB4B, XRCC6, PREP, COPA, HSPA5, EMG1, PIP, RPL12, AFG2B, GOLM1, PDCD6IP, C5orf15, PLSCR3, NAPB, NF2, ENG, PPP3CC, PRKDC, TMEM50A, RSU1, PFAS, TACC3, USP43, WASF1, DLST, FAM177A1, H2BC15, GUCD1, AXL, SNX2, NUP155, SLC39A14, NAA50, AKR1B1, SFN, DRG1, MON2, TMEM87B, PABPC1, HSPH1, RAB4B, RPS24, TXNRD1, VAPB, GPRIN1, RAN, PABPC4, MAP7, EIF1B, MLKL, DIS3, ABCB6, PCBP1, FBXO42, RAB11FIP5, CHMP6, LEPROTL1, ATP6AP1, SOWAHC, GNAI3, ANXA7, VPS13B, CHORDC1, TM9SF4, RTCB, RNF24, ABCG2, ITGA2, TEX30, HERC5, CALM1, RASA3, PSMD9, STX11, NQO1, UBXN6, PAK4, ZYX, ITGA3, SURF4, GTF2F1, ROR1, BEND6, NPEPPS, RFC5, TANC2, RAD23A, AKR1A1, STAT1, CYBRD1, DDX19A, FLII, STX12, RAB43, PPP2R2A, BAG6, CDC37, IGF2BP1, ZFYVE16, ARFIP1, XRCC5, ZNF326, CALML5, ITSN2, SMAP1, THUMPD1, DBNL, CSNK1A1, SLC29A1, RACK1, RPL10, ABHD5, BAG2, POLN, MYH10, ANAPC7, PI4K2B, AGO2, FAM120A, ADH5, SNX3, TRAPPC12, SLC39A1, ELOC, RPSA, CD59, COPS5, PVR, STAMBP, DYNC1LI2, PRRC1, ARHGAP1, AP4B1, FOLR1, NUMBL, PGM1, STX10, DHCR24, CLU, DCTN1, SLC1A5, AASDHPPT, G6PD, RPL36A, PLK1, PRPSAP2, PCDH17, PSMD11, BECN1, VANGL1, HYCC1, RBBP7, PYCR3, SETD3, PSMB5, NFKB2, SNAP25, SNX11, PRKAB2, FNBP1, PACC1, PDHA1, SLC1A4, TMEM109, WDFY2, U2AF2, SKIC8, ARFRP1, CLTC, MPZL2, NACA, PIK3C2A, ARHGAP17, UBE2NL, CFL1, PAFAH1B3, PTP4A1, LDHA, DNAJB1, KTI12, SH3D19, NHS, SLC1A3, PHKA1, RUVBL1, STAM2, LYPD3, RHBDD2, RHEB, LMBRD1, GNAQ, KPNA3, GNS, STAT3, CTSA, ZNF185, ZFAND5, KXD1, ITGA6, CD99L2, HSP90AB1, ACTR1A, TNRC6A, POLR2E, TLN1, UBR5, TPP2, DSTN, EPM2A, TXNDC17, PLCB3, IPO9, USP9X, INSR, DNPEP, ATP2C1, RBBP4, MAPK3, ESD, PMP2, ALDOA, WDR44, AP1S1, ADAM9, PIMREG, PPFIA1, RPL15, PSMC1, S100A10, RPL37A, STXBP3, TPRG1L, RBM4, FTL, ARPC3, ITCH, SCPEP1, G3BP1, ATP11A, ACTB, WDR18, DENND11, PSMD8, MAN2A1, PSMA5, TSPAN14, PPP5C, TCEA1, KIF1B, EPB41L2, IPO5, RAB15, CDC16, SRPK1, HPS6, TRAPPC6A, PTTG1IP, EXOSC3, BST2, SNX30, CSPG4, AP3S1, TMA16, YWHAB, UBQLN4, SCFD1, HTT, LRRC47, PSMC3, SLC2A3, GTPBP4, ATP2A2, USP14, FLNA, TSN, RAE1, CADM1, LRATD2, VAMP2, RPL27, ATRN, PLEK2, OSBPL10, CDK9, PPP2R5D, CORO1C, SLC38A1, TRIM47, PYGM, CCT2, PSMB10, RER1, TMEM192, F8A1, DENR, ATP6V1H, PACSIN3, MTMR9, TYK2, CPS1, FAM3A, HSPBP1, GCN1, YWHAG, TCF25, LRRC8A, ACTR2, AP3M1, DUOX1, RPS17, DHPS, CTSC, RPL7, KCMF1, OASL, MTMR12, ZNRF2, ARF6, CCT4, MATR3, WDR1, PCDHB4, DLG3, TNFAIP1, SNX24, FLOT1, TM4SF1, GOLGB1, SLC12A2, UBL3, ALPI, SND1, TRAPPC9, SLC46A1, FHOD1, FSCN1, PDIA3, RPL32, ANXA13, EDIL3, MPP7, EIF2AK2, MAPK14, RRP12, PIK3R4, SSBP1, ENO1, KIF13A, PLEKHF1, TP53RK, USP24, GOSR1, PTGES3, NECTIN2, FER, TSR3, GFPT2, CTPS2, STON2, PSMC4, SNRPD2, PANX1, CTPS1, AP3M2, PLPP2, CNOT12, TAOK2, VAT1, ARRDC1, RAPGEF6, HSPA14, EXOSC8, SAFB2, RNF167, PSMD1, EPHA4, TRIM28, DAG1, CLTA, RICTOR, SMC4, ARHGAP27, PAICS, PCYT1A, EXOC7, RHOB, PLA2G4A, VPS50, LTV1, FARSB, ANXA2, COPB1, EIF1AX, TMED1, PRDX1, RTN4RL2, GGA2, NCOA4, SMPDL3B, SEC24A, PAFAH1B1, ITGB5, PMM2, CXCR4, NPM1, EIF4B, COASY, TXNL1, HPCAL1, RPL4, COTL1, IVNS1ABP, CC2D1A, MCM4, PPP1CC, RABAC1, ESYT1, BID, MARK1, ITGA5, IGSF3, DAGLB, TXN, FHL2, HECTD1, RAB14, NSFL1C, LCK, VAMP4, USP8, ECD, DYNC1I2, TRIP10, RPS19, BTN2A1, ABCF2, ROCK1, EIF6, LAMTOR3, SACM1L, NR3C1, RB1CC1, CHMP5, EIF5, SELENBP1, TANGO6, BIRC6, SDC1, COPB2, SPTBN1, MGLL, RPS29, PSMB9, IDH1, KIF13B, SKIC3, LMNA, NCBP1, BAG5, CAPG, NMT2, STRN4, RASA2, PLSCR1, ICAM5, GEMIN7, DDX6, WDR77, RPLP0, HNRNPD, PCID2, RPL8, ANKIB1, MYO10, MINK1, AIP, SPAG9, TMEM33, IGF2BP3, SRPRB, PPP2CA, NEU1, MVK, SLC30A1, ARFIP2, HMGB2, CDK2, NUP62, ECEL1, GLMP, RAB2A, PSMD2, LTA4H, MTRR, CAPZA1, SLC27A2, MATCAP2, RRAS2, GLG1, WASF3, RPL31, BABAM2, PARK7, RAB2B, ITM2B, SLC49A4, CASK, TTBK2, GBA1, ARF5, NAPG, SLC16A3, FKBP4, KLC4, RPL36, PCYT1B, KIDINS220, DNAJC9, EMP3, DNAJC8, PRKCA, COPS4, PTMA, MVB12A, PSMD12, CDC42EP4, AIDA, ANKZF1, CLCN3, FYN, DSG2, KIFBP, ZNF207, DYNC2I2, SNX27, ARL8A, NAP1L1, RAB3A, PTGES2, DOCK5, LRRC57, DENND4C, MCAM, KPNB1, PPP6C, PLCG1, EIF3B, EXOC6, SNTB2, UFD1, FIS1, ARL3, VAMP7, TYRO3, RALB, PIEZO2, PSMB3, CADM4, DNAAF5, HEXA, CAPZA2, SNX9, BORCS5, RAB11B, CTF1, TUBB, FERMT1, PA2G4, GTPBP1, ACACB, TRAPPC3, IGSF8, NAA15, MEMO1, PPME1, CBS, HNRNPH3, PAAF1, CRIP2, GSK3B, CHMP4B, NECAP1, ARHGAP4, IL6ST, EIF4A2, KLHL13, ECPAS, RPL22L1, TVP23B, MAP3K11, PIP4P1, RPS6, EML3, CBL, TAGLN2, CDC27, CTSL, MVD, PRDX5, PPIA, ADGRG2, SLC38A2, EPS15L1, WASHC5, CILK1, YIF1B, KIAA2013, EIF5A, TSPAN3, LMAN1, GLA, IGF2BP2, ARF4, CAV1, NELFB, ATG9A, TNFSF9, RABGAP1, CD74, RAVER1, GNA11, YWHAZ, PLAAT3, PALM, OGDH, GNB1, SEC16A, DYNLL1, NPLOC4, PTPN11, GALNT2, ARHGEF10, FBXO7, LAMP2, VWA5B1, VIM, TOE1, HNRNPA1, PPT2, RRM2, EIF3E, PTPN9, PIP4K2A, CNBP, PKP2, NEDD8, RUSC1, SFT2D1, CCT6A, GIPC1, PDXK, ARRB2, RPL34, PTPN6, RAB6C, PSEN1, XXYLT1, SMN1, RELCH, SBF2, EXOSC1, IPO4, SDC4, ATP2B4, RAB12, CSNK2A2, ARCN1, SHMT1, BTF3, GPRC5C, ANAPC5, PSMB1, EXOC8, DNAJC21, TSPAN13, RAP2C, CDC50A, CSNK2A1, SRGAP1, MYO1B, PPP1R37, GFPT1, RPL3, CLDND1, NDRG1, NF1, YBX1, RAB30, SLC35B2, UCK2, AGL, TRIM69, PLCL2, NUP93, ATP6V0A2, MMS19, EIF2B2, CIAO1, TRAPPC1, WIPF2, PIP5K1A, GNA12, KARS1, RPS10, RPS28, DNAJA2, PGD, HSPG2, LNPEP, HINT3, RPL21, RPL26, HEATR3, MAT2A, VPS28, MEAK7, AKAP10, DMD, SMAD2, TRAPPC13, TXNDC9, PLCD3, AIMP1, SH3KBP1, GOLPH3, NMD3, SPRR1A, DMXL2, MED7, SCAMP3, ATP6V1C1, ARL13B, EPB41L5, SLC12A9, SLC30A7, ZNRD2, RAB22A, MFSD1, POLR2C, AP1S3, IPO7, RPL36AL, SUGT1, SLC11A2, NAPA, PLEKHJ1, LRRC1, PRKD2, SNF8, COPE, CNPY2, GPC1, TMEM87A, NUDT5, HARS1, FIG4, ADGRG1, TAX1BP3, MYO1E, EGLN1, VPS37B, MET, RPTOR, ZWILCH, TXLNG, CD46, DIAPH1, SNX6, ARHGEF1, BORCS7, EMD, DDAH1, D2HGDH, NCAPH, BTN3A2, SNAPIN, CYRIB, MIF, IGF1R, SPART, RPS14, COLEC10, CHMP2A, ALCAM, TOMM34, POLR1C, HNRNPAB, MAP4, POLE, PPP1R13L, HEG1, PUM2, MPZL1, AFTPH, RAB32, PPFIBP1, HPD, RCC2, DNASE2, PSMD7, XPO7, DDR2, SDC2, VCP, YBX3, MRI1, SLCO4A1, FH, MSN, ZNF706, UBE2V1, SPG21, BSG, ICOSLG, CUL4A, LIFR, PSMC2, DHX9, PRKAG1, CSNK1D, NTPCR, MYL12B, PAPSS2, ZNF407, IFRD2, CISD2, MME, ANP32B, PAIP1, TF, FKBP1A, CLIC4, AP2B1, PRDX4, ACTN3, EPDR1, SNRPF, CELSR1, PSMD14, UBQLN2, PPP1CA, CLINT1, DBN1, KRT18, SLC2A1, COPZ1, EIF5B, RPS6KA1, YKT6, TWF1, MRTO4, STAMBPL1, STX6, PFDN1, DCUN1D1, ADCY6, HSPA9, RNGTT, ATP6V1E1, PLIN3, CPNE2, LDLRAP1, MCM6, PLXND1, RPL26L1, VPS26B, TMA7, RAB13, HNRNPA2B1, ANKRD27, SNAP29, ACTL8, TOLLIP, PDCD5, RAB10, FLYWCH2, ADAMTS7, CDHR3, HLA-B, TMEM92, PHKB, BORCS6, PRDX2, RPL37, EPN1, AP1G2, TNFAIP2, RPL35A, CPM, ASS1, FTH1, S100A9, CASKIN2, RAD23B, STUB1, CNNM4, CARMIL1, TSPAN31, SLC3A2, CAD, PKN2, RPS27L, RUFY1, AP4E1, TCP1, GRWD1, RRAGB, SLC5A6, CAB39, LGALS3BP, KIF5B, PPA1, PPM1H, CDC123, STMN1, MYH9, ELF1, SORT1, RARS1, PDE8A, EIF3H, HSP90AA1, ABI1, PRKD3, SERBP1, SLC12A5, DOCK10, UBFD1, GNG12, TECPR2, NDFIP2, RUFY2, CD82, ACTN1, SNRPD1, XPO5, GRB2, WDR26, HSD17B11, EXOSC2, EIF1AY, BLOC1S1, KLHL12, TDRD1, TUBA4A, NANS, CASP14, ITGAV, VAC14, PCMT1, CUL3, PLBD2, NAXE, DDB1, POLDIP3, PPP1CB, JAKMIP3, PSMA3, ACADVL, NPTN, CD99, STEAP4, CCN1, CD58, EWSR1, PDCD10, PDIA6, PLD1, TRO, TMX2, MYL6, SCAMP2
